Paper: PMC8129124
Gene lists read by software from the paper's tables and supplementary files (Rummagene). Names were converted to human gene symbols, whatever the organism studied; row order is not kept.

Column: 41698_2021_181_MOESM1_ESM.xlsx-Sheet1-Gene
Caption: set of patients. The full results of that analysis are presented in Supplementary Table **S3**  Supplementary Data 1
Genes (10): CCL28, CCL5, CXCL10, GAPDH, IFIT1, IL32, IL6, STAT1, STAT2, TGFB2
